Paper: PMC10277692
Source: Rummagene, which extracts columns of genes from supplementary tables. Genes are given as human symbols even where the study used another organism, and not in the table's order.

Column: fcvm-10-1130312.pdf-0-Receptor
Genes (11): AGTR1, APLNR, EDNRA, EDNRB, LPAR1, LPAR2, LPAR3, LPAR5, LPAR6, P2RY2, P2RY6

Column: fcvm-10-1130312.pdf-1-Receptor
Genes (12): ACKR3, CCR2, CRHR2, CX3CR1, CXCR4, FFAR3, FFAR4, GLP1R, GPR68, GPR75, HRH1, S1PR1
